Paper: PMC6895093
Source: Rummagene, which extracts columns of genes from supplementary tables. Genes are given as human symbols even where the study used another organism, and not in the table's order.

Column: 41598_2019_54408_MOESM3_ESM.xlsx-Sheet1-Table_S3_Polycystic_Ovarian_Syndrome_Targets
Caption: “Sclerocystic Ovary Syndrome” and get 420 genes totally. The details are described in Table **S3**  Table S3
Genes (400): CCL2, LPP, APMAP, SERPINF1, INSIG2, LCN2, AQP9, NPY, HSD17B13, TCF7L2, INS, ZP4, CETP, THBD, GSTP1, GNRHR, CFI, SOD1, HDAC3, GAL, FEM1B, IAPP, PAEP, FBN3, TBL1XR1, IL6ST, IL1R1, CNR1, IL17A, TPO, ADRB3, PIK3R1, INHBB, CASR, FERMT3, TGFBR3, ADM, STAR, GNAQ, GAB1, RAB5B, EDN1, PLAT, PRPF8, MCF2L2, AGT, SHBG, COG2, TGFB1, NDUFS4, TH, IGFBP3, GNE, AFM, EDNRB, AKR1C1, SULT2A1, HMOX1, CD40LG, PRKAG3, IGF2, MSTN, TM4SF4, HLA-B, SRA1, HSD17B2, F13A1, SGTA, NOBOX, ACVR2A, F5, HSD11B1, MGAM, MTHFR, IGF1, ZFP36L2, HP, HMGCR, CDK2, PPARG, H6PD, CYP2D6, XDH, MMP1, HSD11B2, GIP, TGFA, TRPV1, RARRES2, GAD2, MUC5AC, ITGB3, AKT2, DENND1A, CRP, FAAH, NCOR1, MMP26, MEF2A, WNT4, PTH, CDKAL1, CGA, CDK5, GHRH, PPARA, PTX3, SUOX, PDE8A, MTNR1A, AGTR1, LMNA, NR5A1, AR, APOC1, TNFRSF11A, CYP11A1, MTNR1B, ICAM1, STXBP3, LHB, HSPA1A, DRD2, IRS1, PGF, STK11, CYP11B2, HCRT, HSP90B1, CHI3L1, TIMP2, SST, NUCB2, KNG1, GATA6, APOE, LPL, SLC25A13, GH1, EDN2, COMT, NRIP1, HSD3B2, TTR, HSD17B6, HHEX, GPT, AGER, IGF2R, IDE, FGF21, IL6, PRL, PRDX2, TRIB3, IGF1R, GPER1, PLAUR, MEP1A, SLC2A4RG, C3, GDF15, CPB2, DRD3, CAPN10, GDF9, BAX, FGF2, CHGA, NR1H3, INHBC, TGFB2, TNF, HSPB1, CSF1, SLC22A2, FST, INHA, ITLN1, IGFBP2, LIPC, CRH, EGF, IGFL3, RBP4, PYY, PRKAA2, STON1-GTF2A1L, GRB2, GAPDH, KCNJ11, SERPINA12, TBC1D4, FOXO1, AQP7, F2, CYP3A7, HLA-G, TNFRSF1B, EPHX1, IL18, HSP90AA1, GTF2A1L, FOXL2, MMP8, AHSG, CYP1B1, NOS3, GHRL, CYP1A1, FSHB, FTO, LPA, NR3C1, FAS, PIK3CG, CGB5, SRD5A1, MMP2, NR3C2, TNFSF11, USP34, AKT1, INSL3, CYP2C9, F3, BDNF, FGF19, IRS2, YAP1, PRKCZ, PBX1, IL5, SLC2A4, CCK, ADIPOR2, KRT18, IGFBP5, FEM1C, ADRA2B, INHBA, NDUFA6, CDKN1A, PGRMC1, IL1A, BMP8A, SAA1, GNAS, OCTN3, HMGA2, FNDC5, LEP, HSD3B1, TGIF1, GYS2, HFE, BMP6, SERPINC1, PLA2G7, PLIN1, LIF, POMC, VEGFA, LTA, STAT3, PRKAR2B, GYS1, TNFRSF11B, RETN, ATM, FABP4, APC, MC4R, CXCL8, HSPE1, ANXA5, ACVR1, AMHR2, SERPINF2, IL2, APLN, SOCS3, SERPINA6, ENPP1, PLIN3, ALPP, AKR1C3, VDR, IL1RN, NAMPT, GSTM3, CD28, LTBP1, TOX3, GNRH1, IL7, GNB3, ANGPTL6, CYP17A1, GGT1, ZNF318, SELP, AOPEP, ESR1, STS, SLC30A10, AMH, ACHE, SMAD4, PON1, MIF, APOA1, HBA1, HLA-DRB1, CCL3, PNPLA2, CAPN5, C1QTNF3, LRP5, PLAU, GCG, ADRB2, MIP, SULT1E1, AVP, ACE, FEM1A, IL6R, GSK3B, REN, ACVR2B, HLA-A, ENG, TOR2A, NCOA4, MUC1, IL10, GHSR, LIPE, SLC22A1, NGF, ESR2, GHR, CYP21A2, VCAM1, NFIC, PECAM1, IL1B, MMP9, SERPINE1, UCP2, HAMP, ADIPOR1, BMP15, PRDX4, CYP19A1, SREBF2, APOA4, KISS1, ADIPOQ, FOXC2, HSD17B1, CD36, IFI27, PGR, SRD5A2, NCOA3, SREBF1, INSR, PPIG, FLT1, CD4, AFP, FSHR, PPARGC1A, KLK3, CYP11B1, LEPR, THADA, BGLAP, NPPB, LPIN1, PPARD, IGFBP4, HOXA10, LHCGR, TGFB3, ALDH1A3, SLC30A8, APOB, NPPA, MTR, TXNIP, TIMP1, IGFBP1, IGFBP6, SPP1, VWF, PPP1R3A, IL11

Column: 41598_2019_54408_MOESM1_ESM.xlsx-Sheet1-Unnamed_1
Caption: to obtain their official symbols. The details of these targets are described in Table **S1**  Table S1
Genes (225): PMAIP1, PARP1, TGFA, ADIPOR1, THBD, SIRT1, TRAF2, CXCL2, ACHE, ABCB1, RAF1, MMP9, TNFRSF10B, HSPA5, PPARD, BIRC5, CXCL8, BSG, CCL2, ACP3, PRKCA, IL2, BCL2L11, BCL2, CFLAR, NCF1, RASSF1, AHSA1, AKT1, CTSD, CYP1B1, CCND2, ERBB2, PAPPA, CASP3, BRCA1, NKX3-1, ABCG2, DIO1, EIF6, FOXO1, IL10, CCNB1, PRKAG2, TGFB1, NR1I3, EGF, CHEK2, F3, CLDN4, AAGAB, CRP, C5AR1, PSMD3, BAK1, TGFB2, SCN5A, RPS6, HAS2, CD28, NQO1, JUN, COL1A1, CXCL11, GSTM2, PTGS2, IFNG, RB1, HK2, PTPN1, BBC3, PRKCD, BCL2L1, GSTP1, TEP1, SLC2A4, COL3A1, CCR2, ADIPOR2, PTGS1, GABRA1, AKR1B1, NCOA2, HSP90AA1, NFE2L2, POR, CCNE2, ITGB1, CASP8, MAPK3, PRKCB, CDKN1A, STAT1, RELA, PRKD1, CCNE1, HIF1A, CD80, GJA1, FOS, IL1B, SPARC, MET, KCNH2, HSPB1, EGFR, STAT3, MGAM, NPEPPS, IL17RB, FGF2, APAF1, IGF1R, NTRK1, E2F1, CD40LG, BCL2A1, CASP9, TNFSF10, SPP1, HSF1, MMP3, CTNNB1, RUNX2, KLF10, VCAM1, CYP1A1, DDIT3, MYC, SOD2, NR1H3, F2, AHR, RXRA, MMP1, CA2, XIAP, PPARG, XRCC6, PIK3CG, IL1A, BAX, SERPINE1, SOD1, CXCL10, CYP19A1, SELE, CAT, CCND1, PRSS1, CD320, CDC42, RUNX1T1, NR1I2, EIF4G1, PON1, CDK4, CREBZF, PYGO1, SIRT2, PTGER3, PECAM1, ELK1, NFKBIA, MAPK8, CDK1, INSR, CYP3A4, JAK1, GCH1, CYP1A2, DPP4, XDH, EDN1, AGTR1, ADRB2, MAOB, IGF2, ICAM1, SREBF1, TNF, F10, IRF1, ALOX5, VEGFA, DCAF5, CDK6, BIRC3, PLAU, PPARA, IGFBP3, TNFRSF10A, PTEN, TOP2A, TP53, ERBB3, CAV1, BCAM, NOS3, PCOLCE, SULT1E1, AR, MCL1, DUOX2, BRCA2, MTOR, HMOX1, CDK7, MPO, ABCC3, LGSN, IRS1, COL2A1, F7, ACACA, MMP2, GSTM1, TOP1, E2F2, IL6, MAPK1, ODC1, RASA1, PLAT, CHUK

Column: 41598_2019_54408_MOESM9_ESM.xlsx-Sheet1-Table_S9_Targets_in_Figure_11
Caption: regulate the PCOS gene to achieve therapeutic effects. The targets are shown in Table **S9**  Table S9
Genes (1254): MYB, AOC3, PFKP, DBH, PCK1, UGT1A1, FRAT1, YARS1, CDK1, IAPP, HPSE2, ITPA, CASP7, DOK1, MAPK1, TH, HADH, ARSJ, RAPGEF3, UGT2B17, NQO2, ING2, BIRC7, KLF15, WARS2, CEACAM1, KAT5, ANXA6, PIAS1, LYPD4, GSTM2, ABI1, ALDH1B1, RAB11A, RAB5A, NDUFS8, USF1, AMPD2, PNP, RXRG, MAP2K6, NOSIP, HSPE1, BNIPL, CDC6, DCXR, LCP2, CHIT1, ENTPD1, OAT, RAB5B, KIF11, RNF14, ACACB, RGL2, MT1G, EIF4EBP3, MAP2K4, TGFB1, RAPGEF6, GSR, CARM1, MAPK8IP3, MIOX, RPS6KA3, POLG2, SLC25A37, PPARGC1A, CHD9, CXCL10, TIMP3, HDAC8, SRC, RORC, CENPC, FARSB, GYS1, COL18A1, BST1, EIF4EBP1, FOXA2, GLB1, PTGES, NOS3, APOB, CYP11B2, CYP2C19, PML, HK2, BAK1, PTGDS, TK1, GMFB, SERPIND1, AKR1C2, RHOB, MTAP, APRT, RANBP9, ZRANB2, AGT, CCNA1, GRHPR, DBT, PAICS, CYP3A5, TRIP6, HGF, PRKG1, GSTA1, FOXO1, TIMP2, NRG1, PPARA, ADIPOQ, LRP1, GPI, AK8, ENO1, PPARGC1B, EDEM2, ANGPT4, PPP1R15A, TFDP1, CAV1, PLIN3, UCK2, DLAT, AHCYL2, HEXA, CPB2, DCPS, GLUD1, INS, MAPRE1, SDSL, DHFR2, EIF4A1, FOXP3, ADCY8, EIF4EBP2, AKR1B1, PTGIS, IL4, HIBCH, CAT, CDKN2B, CXCL11, CALML5, BLNK, AMPD1, ACVR1, METAP2, CHRM2, ADH1B, SULT2B1, B4GALT1, UGT1A6, NADK, NDOR1, MAPK3, DPYS, STRA6, CPS1, UNC5B, TGFB2, PSEN1, ACE2, BIRC2, H6PD, TNC, GSTK1, NR2F6, GALK1, FOS, HMGCS1, RBL1, HEXB, SLC4A4, SND1, TAT, IFNGR1, CDH1, FABP4, DUSP16, IL10, HDAC2, PPP1R1B, RAB22A, MGAM, TXNRD1, HCCS, APP, ITIH4, PGP, RAB11FIP4, LRRC7, NFATC1, ALB, MAD2L1, PDGFRB, PRKACB, PRRX2, FKBP1B, MGST1, PTGS1, H1-1, ESRRA, HRAS, FTMT, CDH5, IMPDH2, RPS6KA2, MMP2, USP53, LRP6, CHIA, TRPV6, F5, SLC30A2, GSTM5, ERVW-1, LPL, HINT1, IARS2, GALT, IFRD1, YY1, CRK, AKT1, CES4A, EXOSC2, FGG, MON1A, ATM, FMOD, RBP1, SUMF2, MED19, RB1, FBP2, MAN2A1, KNG1, HADHA, RARG, GGCX, GSTO1, AGL, TRIM24, PRC1, COL14A1, DLD, IL2RG, PRKCE, TYR, RBSN, CCND3, VPS41, SLC26A6, CA2, HMOX1, TYROBP, RABEP1, F10, KIF26A, RARS1, ALDH2, CXCL9, MAPKAPK3, OXCT2, LRP5, CST3, TAB1, OTC, CD38, MGST3, ATR, FKBP4, NMNAT1, LALBA, SLC4A2, PNMT, CCN2, PPP1R8, LGMN, MTHFD1, FGF3, POLI, FABP6, RAB11FIP2, IL18, ADH6, STAT1, MMP8, HSD17B3, CRKL, FGF1, VPS33A, CDKN2A, SOD2, EDEM3, ARFGAP2, TXN, UPP1, CREB1, RASA1, PTS, VPS39, CLPP, NOS2, LSP1, FN1, PDCD6, PAH, ALDH1A1, CBS, ISYNA1, NOTCH1, ARFIP2, TRIM29, GMPS, AKR1D1, CYBA, STAT5A, FARS2, NFKB1, F2, PLD2, NQO1, UBE2I, PYGL, HSD3B2, METAP1, ADH1A, ALS2, CYP2C9, HDAC3, CYP7B1, CENPF, NPR2, PFKL, ADH5, CHD4, E2F1, YME1L1, PIK3R1, UNC93B1, PGM3, ACAT2, PTPRC, PAK1, EHHADH, ACACA, SRXN1, DHFR, ADSS2, CYC1, TLR3, SIRT1, BCKDHB, HSD11B1, RIN2, UGDH, KITLG, FOXO3, SGK1, UNG, KLK3, GLP1R, PRKACA, HDAC10, CDK2, CMPK1, MYCN, IMPA2, PLCE1, OGDH, MME, COMT, ACP5, DUT, SETD1A, PARD6G, ABHD14A-ACY1, FGF6, ECHS1, CLASP2, MAP3K5, MRI1, GSTA2, ALDOC, SLC37A2, ICAM3, IL17A, ARAF, ARSK, THBD, NPSR1, NAGS, DMGDH, SBSN, HSD17B1, TACC1, ERBB2, SHC2, EXOSC5, ADCY9, FRS2, STX6, HSD17B7, MTOR, SOD1, TEK, MTHFD1L, GTSE1, PFAS, CYP1A1, ARSD, TARS1, HRG, GGA1, PDE4B, KHK, PCNA, ABCB1, APOA4, DDC, TNIK, CYP2A13, IL2, SOD3, MAOB, OXCT1, INPP1, PLXNB1, PYCARD, PIK3C3, PRDX6, AGK, ABL1, PDHX, SNCG, ORMDL3, UROD, HIVEP1, CXCL12, MTRR, CDC37, CXXC1, ZFYVE19, BOLA2B, NME2, ADH4, CES1, NT5M, PTGES2, BCL10, HMGCS2, TPI1, MGAT1, UGP2, A2M, RBBP4, NCOA1, CDA, CCNE2, CD74, HSPD1, ADCY4, DUSP10, HK3, IRF1, DPP4, EEA1, PFKFB1, IL2RB, FECH, FXN, CCND1, EGFR, PIK3CA, AR, GOT2, PNRC2, FTL, PPP1R12B, CYCS, NOSTRIN, PC, SLC4A1, ARHGAP1, SUGP1, IL12B, ACVRL1, GCH1, VEGFC, NRBP1, CYP19A1, RABL6, POU3F2, SLC26A3, APOA1, PDK1, CEBPA, SLC6A4, NT5C, GDI1, CEP192, MTR, VPS16, CDKN1B, NPPA, SMAD3, TGFBR1, CTSK, AURKC, CENPA, NRG2, FGFR1, IL6, SHMT2, M6PR, CASP8, DHDH, SERPINC1, RAB9B, MAPK10, CALM1, PPP3CA, ARSI, DHODH, HDAC1, NFE2L2, TFDP2, HDAC6, NR4A1, PIM1, EEF1B2, CSF3, MTTP, STAT2, DECR1, UPRT, CP, TLR9, CDC34, RRM1, BCL2L1, GAB2, AXIN1, NRIP3, ORM1, CYP1B1, APPL1, HKDC1, LARP6, MAX, FDXR, SERPINA6, FKBP1A, PARP1, GDI2, EP300, CAMKK1, PDE5A, CD28, MAPK8IP2, PDHA1, GSTM4, TNFRSF1A, APAF1, SERPINB4, FGF8, MORF4L1, SELENOS, SKIL, HSP90AB1, NRG4, PXN, PRKAR2A, GSTA3, GMPR, ARSF, DIS3, PHPT1, BIRC3, ADCY5, HDAC9, NADSYN1, DIABLO, IMPA1, HAGHL, LDHB, EIF4G1, PHF12, FBP1, MAPK11, SLC37A1, CCNB1, MS4A2, ABCA12, RPL23A, MMP19, DFFA, CCL22, BIRC5, SELENOV, AURKA, PDE1C, NT5C2, GOSR2, TSPO, UBE2D1, LEP, ALDH3A2, IQGAP1, TP53, NR2F1, RARB, TPH1, VEGFD, NME3, GSTM1, NME1, NT5C3A, METAP1D, UGCG, GZMB, GRB2, PTPN11, MDH1, RUVBL2, SAA1, THADA, AHSA1, HSP90AA1, PRKCZ, PPP1R12A, IARS1, PRKG2, GSTP1, PDE4D, ERBB4, PPOX, SULT1E1, RAC3, ADSL, SIRT3, FOSL1, DPP10, CDH11, HSPG2, EPOR, UCKL1, HNMT, ARG2, CD3E, GRB10, GSTT2B, RFK, GSTA4, FGA, SBDS, SYK, ABCC3, IL2RA, IL32, CYP2B6, PLG, MED1, CDKN2D, GAB1, VDAC1, PRKAR1B, MAPK14, SLCO1B3, NPR1, GALC, COX10, GANAB, CBR1, FURIN, ACLY, VDR, MAP2K1, TF, ARSH, HAGH, CDC42, RORB, ALDH4A1, PPP5C, GSTO2, PGK1, LRP2, UBA2, LCK, SLC26A4, RXRB, SRPRB, NISCH, GSTM3, ST3GAL5, KIT, GNPNAT1, SEC14L2, EXOSC4, DGCR6, GSTT1, AGO2, XIAP, DOCK1, USP34, NCOA6, SULT1A1, LAT, CHI3L2, GSS, GSTZ1, ENO4, GNE, NPY, GBA1, MMP15, PIK3R4, CYP3A4, GFPT1, YWHAZ, RABGEF1, RACK1, ARSA, MMP7, PAK2, PLSCR1, SUGT1, RAB3IP, HPRT1, GRAMD2B, PDE1A, APOE, SOCS6, HADHB, SRD5A1, RPS6KB1, PDHA2, WARS1, SULT2A1, RHOA, CDC25A, ACAA1, ATP6AP2, NOD1, HCLS1, BRAF, MMP1, ITPR1, CASP3, MAPT, BCAT2, ENO2, NR1H2, ADSS1, TGFBRAP1, CCL11, UGT2B7, RAC1, JUND, MMP9, GMPR2, TGFBR2, CLPB, FLAD1, BCAT1, BCAR1, BCR, ITGB3, MMP3, RHOC, CD5, ADCY7, RER1, FTH1, SUMF1, PRL, HDC, NR3C2, TGM3, LCN2, ADCY1, AMPD3, ACAT1, NME4, RPS27A, GCC2, MON1B, DSP, IDO2, CREBBP, GBE1, TCF3, MIS12, CDC20, MYO5B, TM9SF2, BPNT2, DOK2, HNF4A, SLC10A2, CDK7, PPARG, DBNL, ARHGDIA, IRS1, NAGA, EIF2S3, CRY1, SUMO1, AKR1B10, GALM, AKR1A1, CLU, IFI30, EIF4A2, RYR1, HK1, CD209, ARHGAP29, FGF7, STAT3, FADD, FGF2, TP73, CBL, PLCD1, IGF2R, BCO2, VEGFA, STMN2, RXRA, NAGK, VAV1, KCTD7, CD8A, GGT1, WWOX, CES2, IL4I1, TBXA2R, CES5A, NCOR1, ADCY6, ELANE, GLO1, ADAM33, NCOA3, MAP3K1, DLG4, JAK2, ANGPT1, CTNNB1, YWHAB, MMP11, ARG1, QDPR, MYO5A, NMNAT3, XYLB, RALGDS, AURKB, GPS2, SMG1, ENPP3, CASP9, NID1, MAOA, GCG, EXOSC3, RASIP1, AHCYL1, SAMHD1, RAD51, ADH7, PTGS2, STRAP, ANGPT2, EXOC6, CCNE1, JAK1, SERPINE1, THRB, CLPX, SP1, CLSPN, ALDH3A1, MCEE, SLPI, OS9, AXIN2, SMAD2, CYP2D6, ARHGEF7, GALK2, MED26, HTRA2, UGT1A3, TMPRSS2, GIP, ASS1, IGFBP1, PHF11, GRB14, ADK, CDIPT, ARFGAP3, SGSM2, NR1H3, STIP1, NCOR2, CDKN2C, ESRRG, MAP2K3, NT5E, SORL1, CARD8, LONP1, AMY2B, NNMT, DCK, THOP1, ARL5B, SIRT5, RIN1, CD9, PTGES3, ENO3, PPAT, FBLN1, HPGD, BRCA1, BHMT, GBF1, DPYD, SCO2, NR1I3, NR0B2, MTHFR, DCN, PRKDC, ZNF347, MT-CO2, GALE, SOS1, AMY1A, TAC1, SCNN1A, CTH, AHCY, BPI, NR3C1, FKBP3, EIF4G3, SHMT1, EPS15, RELA, GHR, PDHB, GCLC, UBC, DHRS9, PCBD1, MAP3K7, NR2C1, NR1H4, MT1H, ITM2B, MITF, SNAI1, EDEM1, CASP1, UGT1A9, ATF2, CANT1, HNF4G, MKNK1, TIAM1, CD247, ZHX2, MT1X, EXOC2, SERPINA1, BECN1, SHC1, HSD17B6, UGT1A4, CDH8, HDAC7, IGF1, TNFSF11, ST8SIA1, PIK3CG, SDC4, SMARCA4, DAB1, CAD, PGM1, UPP2, SOCS3, KHDRBS1, LDLR, ODC1, SLC10A1, NR4A2, NME1-NME2, APOA2, TGFBR3, MON2, GSN, HINT3, LYZ, BAD, USP32, PFKM, PFKFB3, DTYMK, RAP2A, ESR2, CRABP2, CYP3A7, ACAA2, APOA5, GSTT2, FGF23, BTAF1, APIP, RFC3, HSD3B1, SPI1, ADCY2, MAN1B1, BCAN, CRY2, SPSB1, ENPP1, CRYAA, GP1BA, TYMP, SPSB2, GYS2, MAN2C1, RBP4, RPE65, PABPC1, PGK2, TLR2, MAT2B, MYC, CDC25B, JUN, PAOX, VPS33B, DUSP1, GART, AMY2A, CMPK2, UAP1, CTSD, ITGAM, TTC1, F2R, CYP2E1, UBE2D2, HTRA1, KDR, ESR1, PKM, TIMP1, ASIC4, SLCO1A2, SPR, RAB9A, ESD, CES3, TPH2, SOCS1, ZNF423, B4GALT2, CDKN1A, BCKDHA, PTPN1, TBXAS1, XPO1, FGB, EEF1D, TBX22, HTR7, MC1R, HSD17B2, GNRH1, NTN1, CDK6, RHOG, CHRM4, NCSTN, DERL2, ABCB11, LDHC, DAPK1, CYP11B1, CYP7A1, NMD3, PAX6, INSR, BOLA2, TOPBP1, RPL5, IL3, MMP14, LTF, MAT2A, CTSS, TYMS, MLC1, CHEK1, ADCY3, PRKAR1A, CCND2, PLK1, PGR, FXYD2, SORD, BMP2, CASP6, LDHD, CARD11, BCL2, HCK, SLCO1B1, B2M, TYK2, IL1B, CDC25C, GOT1, CBLB, RARA, CCNA2, ALDH7A1, NCOA2, KSR1, NRIP1, NRAS, PLCG1, RRM2, TPX2, SLC75A1, PRKAR2B, MCF2, SLC9A1, EXOSC6, B3GALT5, GSK3B, MAT1A, NR0B1, ARRB2, ICAM2, MAPK8, APOC3, ACSS1, PTK2, MET, SACM1L, NCK1, CALM2, CNNM1, ARSB, GPA33, SDS, F13A1, RAE1, SIN3A, MEF2A, TPO, GNS, KAT2B, REN, SLC4A8, AKR1C3, RHOBTB3, STAT5B, TLR7, CYP11A1, PLD1, BACE1, RAF1, PPP1CC, ALDH18A1, EIF4E, EXOSC1, APC, STS, RAPGEF4, EPHX1, USP6NL, PDPK1, CYP17A1, TTR, RPS13, IDO1, MAP1LC3A, VWF, GPX1, NLRP1, CRYZ, BCO1, NOD2, ATIC, FCGRT, F13B, HPGDS, FABP7, RAB11FIP5, TXN2, FPGS, IRS2, HOXB7, SHBG, HIF1A, UGT1A5, DCTD, BUB1, PLCD4, MANEA, RAB11FIP3, CYP1A2, AFDN, DNMT1, PIK3CB, XRN1, RBBP7, CD79A, NRP1, SH2B1, UMPS, SLC4A7, TLR8, AKR1C1, PPP3R1, PPP1R2, ZAP70, ANPEP, NCF2, IMPDH1, TP53BP2, NLRC4, NR1I2

Column: 41598_2019_54408_MOESM2_ESM.xlsx-Sheet1-Unnamed_1
Caption: official symbols. The details of these targets are described in Table S1 and Table **S2**  Table S2
Genes (188): TTR, SULT1E1, SPR, CLPP, GALK1, SOD2, SIRT5, RARA, CHIT1, UAP1, RXRA, CES1, GSTP1, MMP12, ADAM33, DTYMK, ESR1, JAK2, CDK2, FGFR1, CRYZ, LCK, TPI1, MAP2K1, CA2, RAB5A, NR3C2, NOS3, ARL5B, AR, BHMT, ACAT1, ATIC, HDAC8, GSK3B, DUT, FGG, AKR1C3, HPGDS, CCNA2, BCAT2, ALB, SULT2B1, NR3C1, PIK3R1, XIAP, PFKFB1, KIF11, DAPK1, GALE, GART, HSD11B1, ADK, AKR1B1, MET, ERBB4, AKR1C1, ARHGAP1, CBR1, ELANE, PDHB, GSTM2, LCN2, PYGL, NR1I2, NR1H4, HINT1, HPRT1, EIF4E, AURKA, GLO1, GSTA1, EGFR, PRKACA, NQO2, GSTM1, SORD, WARS1, ABO, BIRC7, METAP2, PTPN1, LYZ, TEK, TYMS, APOA2, PAH, HSD17B1, FKBP3, ESR2, ADH1C, RBP4, NQO1, RFK, KIT, HADH, PGR, ALDH2, FECH, TGFB2, CD209, INSR, PCK1, HCK, EEA1, FABP6, UMPS, IMPA1, MAPK10, FKBP1A, SRC, BST1, AHCY, RARG, GSR, PPP1CC, OAT, APAF1, DCXR, MTAP, GMPR, DCPS, TPH1, MAN1B1, TGM3, ZAP70, CYP2C9, STAT1, SULT1A1, RAB11A, DHODH, RXRB, DCK, ESRRG, F2, HAGH, RAC1, GSTT2, PIM1, IL2, GSTA3, GMPR2, CTSS, RARB, HNMT, BACE1, PDE4D, MME, PDPK1, MMP8, SHBG, FABP7, ARSA, VDR, MAOB, HSP90AA1, KDR, AKR1C2, UCK2, CDK6, CHEK1, PDE4B, AVP, THRB, SEC14L2, SULT2A1, MMP3, PTPN11, PNMT, ABL1, DPP4, PDE5A, HRAS, SYK, MAPK14, RAP2A, GPI, CTSK, CRABP2, SERPINA1, PPARG, CASP3, CASP1, STS, NOS2, HEXB, DHFR, HK1
